Paper: PMC7888496
Source: Rummagene, which extracts columns of genes from supplementary tables. Genes are given as human symbols even where the study used another organism, and not in the table's order.

Column: ajas-19-0874.nxml--Gene
Caption: IL1R2, IL13RA2, SOCS3, CNTF, and TNF receptor superfamily member 6b which we mentioned before (**Table 3**)  Top canonical pathways that are enriched by differentially expressed genes between FLHS affected and non-affected chickensgga04630:Jak-STAT signaling pathwayIL13RA2SOCS3CNTFgga04060:Cytokine-cytokine receptor interactionTNFRSF6BIL1R2
Genes (18): TMEM26, PLA2G5, RASSF9, PLPP1, EPHA1, PLIN3, RFESD, ATP6V0D2, RD3L, LRRTM4, WFIKKN2, DEGS2, PIANP, IL13RA2, SLITRK4, SLC9A2, RSPO4, IL6

Column: ajas-19-0874.nxml--Pathway
Genes (5): IL13RA2, SOCS3, TNFRSF6B, IL1R2, CNTF
